Paper: PMC6043496
Source: Rummagene, which extracts columns of genes from supplementary tables. Genes are given as human symbols even where the study used another organism, and not in the table's order.

Column: 41598_2018_28815_MOESM2_ESM.xlsx-Table_S24_BASP1Positives-Gene_name
Caption: Supplementary Datasets 1-28
Genes (10): ACTB, PHB1, HDAC1, WT1, NPM1, FLI1, GSN, GAP43, CASP3, ESR1
